Paper: PMC12287776
Source: Rummagene, which extracts columns of genes from supplementary tables. Genes are given as human symbols even where the study used another organism, and not in the table's order.

Column: EHF2-12-3018.nxml-Table_2-Gene_name
Genes (19): GOSR2, SCN10A, CAV1, PRKCA, CASQ2, IGF1R, TBX5, SENP2, NACA, SCN5A, EDEM2, KLF12, SIPA1L1, TKT, KLHL38, CRIM1, SETBP1, HEATR5B, CCDC141
